Paper: PMC7333416
Gene lists read by software from the paper's tables and supplementary files (Rummagene). Names were converted to human gene symbols, whatever the organism studied; row order is not kept.

Column: 12920_2020_750_MOESM1_ESM.xlsx-Sheet1-Term
Caption: adjusted P-value cutoff of 0.05, a total of seven TFs were revealed (Additional file **1**)  Additional file 1. ENCODE analysis of transcription factors
Genes (7): TRIM28, NFE2L2, TP53, AR, PPARD, SUZ12, ESR1
